Source: Rummagene, which extracts columns of genes from supplementary tables. Genes are given as human symbols even where the study used another organism, and not in the table's order.

Genes (427): TRIM32, PDZRN4, FADD, MCL1, PPARG, DNAJC9, GADD45B, TFDP1, FMO5, NAMPT, DDIT4, AOC2, PIGK, DYM, IFIT1, BCL6, APOLD1, MICALL2, ZNF606, MOAP1, PLK3, JMJD6, JUN, BMP2, ITFG1, PLBD1, DPT, TBXT, CZIB, CLDN5, FLT1, LTBP1, IGFBP1, CEBPB, PPP1R15A, COL3A1, CD44, ZNF184, NUDT1, AMPH, UPP1, FRMD4A, ERN2, CTH, MICB, ZNF557, TRAF3IP2, ARHGAP33, DENND3, DNAJC10, KCNK7, GEMIN2, DMWD, TMCO1, C1GALT1C1, AIF1, DNAJC15, GPC4, PDCL, AMIGO2, HMGN1, PTN, CYP4B1, YIF1A, PRRC2C, PDIA5, CCN1, FEZ2, DCAF7, GTF2E1, CEBPD, LRP6, ZNF304, NXF1, AGA, GLI3, PHC2, ZNF329, PTAFR, DYNC2I1, DENND1A, CACNA1I, IFT20, IER3, FGGY, MDH1, MLEC, ELOVL4, ORC3, TXNDC15, BLOC1S3, HK3, CD58, TIPARP, MAPK8IP3, MKNK2, CBX7, KLF4, FLRT2, ZMAT3, GABRB1, GYG1, FNBP4, FAP, ZNF331, WNT5B, KCNN4, GPRC5C, DOK1, MAOA, PRR11, BRD4, NAT2, LAMA3, HDAC7, PIGA, GBE1, MED20, CIT, EMC7, MKRN1, PELI1, GABARAPL1, GHITM, FBLN5, VOPP1, RCN2, FOXC2, AK1, ZNF423, PCDHGA1, CAPZA1, SKIC3, GLRX, GLB1, PHF21A, ANGPTL7, RTP4, TOX3, COL7A1, CNPY2, COL8A2, BET1, CFI, ARL6IP5, ACVR1B, MYLIP, RNF113A, APOO, GPM6B, NIT1, UGCG, FUCA1, CERK, KAZALD1, GABRA4, KDM6B, EIF2B2, H3-3B, ITPKC, MT1X, PTPRD, GABBR1, TMED9, TBKBP1, MYO1B, ICAM1, PRKCZ, BHLHE40, MAPKAPK3, WAC, LIPC, B3GALNT1, UCP2, CDK2, PCK2, ARID5A, HACL2, CAAP1, ANGPTL2, APOD, LTB4R, NDRG1, FUT1, GLRB, GM2A, PLEK, IFI44, COL8A1, TCTN1, HMGB2, CRIP1, TMEM243, MCM6, UBL4A, YIPF3, FOLR1, BPGM, ATP5MC1, KAT8, KBTBD11, RAD9A, C1QTNF3, TXNDC9, TXNL4A, TCF7, GCHFR, NGDN, IER2, PARD3, NR4A3, MCM2, TXNIP, RHOBTB1, CDK11B, MYC, ENOX1, NFIL3, NXT2, ZFP36L1, IL6R, CDH11, GALNT7, OCA2, GADD45A, GPN3, ITGB1, KLF9, POLR3B, PALS1, ANKH, ECE1, FUT8, H1-10, TRIB1, MED13L, GLUL, PTGER4, POLR3C, NUDT18, CDV3, MAB21L2, AOX1, ARL4C, NELL1, DOLK, CUL2, GPR88, ADA, NID1, EIF3I, FZD7, MYOC, KLHL24, DOCK6, ETV7, NOP14, E2F3, NUP98, NME5, ITGA5, ZBTB16, UBA5, CDKN1A, FBLN1, CBLB, MRPL42, MAD1L1, MMP3, DHFR, PER1, AFF1, DDIT3, FBLN2, MRC2, HCRT, CNOT8, ARID5B, MAPK13, RYBP, PDGFC, CCNG2, TOB2, GMPR, MAFF, MTO1, LOXL1, FUT4, ZWINT, TRIP10, CRELD2, WDR5B, ANXA4, ARL2BP, ADO, LTA4H, BEX4, HMOX1, ATF3, NFKB2, TMEM14A, IL1RN, NOVA1, PIM1, ADM, HMGN5, DCAF16, RND1, EXTL2, MN1, PABPC1, CFLAR, BTG3, GOT2, EIF1, VEGFA, PPIC, ENC1, CEBPZ, C4A, ALAD, ATF4, RFC2, RHOB, TOM1L1, AATF, MYO15B, PTPN22, TIMP4, ABCC3, CYB5A, DENND1B, CCDC28A, RPN2, AP5M1, TGFBR3, MAGED1, ARHGAP26, MMP14, ATRN, IRF2, LRRC8D, HTR2B, ABTB2, CD4, HOXA3, VANGL1, BORA, MINPP1, GOLGA8A, CLIC3, ORAI3, UNC119B, FGF14, RNF19A, MXRA5, MRPL11, PCOLCE, FAM171A1, NDN, MTHFD2, TNFAIP3, BTG1, MXI1, IGF2BP2, TMEM230, IFRD1, FAM162A, CDC42EP4, NOTCH1, FAM114A1, CDK14, SELPLG, EFNA1, UCK2, ERCC8, TGIF1, LEPROTL1, MTCH2, MRPL49, CAPG, CLCN4, NAT1, MAP2K7, LIF, PODNL1, COL1A1, PPARD, CHKA, KDELR3, EMC9, MZF1, ZFP36, PRKAG2, EML1, CDK5, ATP5MK, ULK1, PRPF3, ANXA11, KLF10, FOXO3, IGF1R, ZNF180, PIGN, TREM2, PRDX4, INHBB, ZFAND5, PDHB, CORO1A, ICMT, DMPK, PLIN2, ARL5A, ZFYVE21, CLP1, PPT1, BAZ2A, C2, AR, FANCF, SERPINE2, C11orf71, FZD1, TNF, MAP3K8
Column: 13018_2021_2402_MOESM1_ESM.txt--AA
Caption: synovial, there were 555 genes differentially expressed in both tissues (Fig. 3a, Supplementary table **1**)  Additional file 1: Sup.table 1: Differentially expressed genes (DEGs) between OA and normal

Genes (200): TBCB, IER2, ADCY7, PPP1R3C, CHCHD2, P2RX4, RNF34, MKNK2, NFIB, CLP1, TAF10, MRPL44, PKIG, AIFM1, KLF9, ADM, KLF2, SRGN, RTN4, CSTB, MPV17, ABLIM1, ZFP36, CTDNEP1, LEPROTL1, NCOA4, PLIN2, MZF1, SLC6A9, ACOT7, KDM8, VOPP1, NR4A1, ACP2, TIMP1, MCL1, PLK3, FAM89B, IER3, SLC25A11, MXI1, SH2B3, ZBTB5, PPP2CA, IFRD1, FADD, SPINT2, KLF4, COA1, EIF3I, FOS, ASH1L, FAM222B, TRIM27, LSM3, TWF2, GPN1, NEK1, CELF1, TRIB1, SBNO2, PLGRKT, GTF3C2, HPS5, NFKBIE, TP53BP2, CSNK2B, MYNN, ARHGAP29, KXD1, TPT1, LSM4, TRIP10, HMGN4, MRPL11, SOCS3, TM4SF1, B3GALT4, DMWD, PTPN21, DDIT3, FIBP, TMEM208, DPM1, SMG8, TPP1, MRPS16, IER5, GSTP1, EIF1, EHMT2, GPSM3, VTI1B, RAPGEF1, ZFP36L1, MKKS, IGF1R, BLOC1S1, XPA, PHLDB1, GGCX, VAMP8, KIF13A, PGLS, ERCC1, PIK3R3, KCNN4, BHLHE40, EPAS1, YWHAH, DNASE1L1, FOXO3, YBX3, ATP6V0D1, HDAC3, PI4K2A, RITA1, ARHGEF18, NSL1, EDEM2, THEM6, LTA4H, CXCL2, PTPN6, AFF1, SRI, TNS3, FOSL2, COMT, MAP1LC3B, OSGEPL1, FBXO9, CCRL2, MMP19, TTI2, POLR2L, MED20, POLR2I, SOCS2, CCNL1, ATP6V1E1, GADD45B, PFN1, TBXT, YIF1A, PRKACB, SAE1, ERAL1, CAPG, KLF6, DNAJB1, STRA6, PPP1R15A, ATXN1, CDKN1A, RPL14, CDV3, HSP90AA1, PCBP2, TMEM259, TMEM127, WEE1, ZKSCAN4, DCPH1, PIGC, MVP, MAFF, BTG1, PIM1, PLAT, RFC4, HES1, BRD2, PPP2R2A, RALB, DDIT4, COL1A1, KLHL21, EEF1G, KCNJ15, MAPK13, VARS1, PEX14, CDC5L, ITGB1, RHOB, ATP8B1, PCMT1, MBNL2, BTG2, MAP2K1, STX12, APOLD1, THBS3, CALD1, DDA1, MLXIP, ATF3, FOSB, NFIL3
Column: 13018_2021_2402_MOESM3_ESM.txt--D
Caption: of the transcription factor. By analyzing 25 public ChIP-seq data of JUN, we selected **3**  Additional file 3: Sup.table 3: Putative targets of JUN

Paper: PMC8045172
